Paper: PMC9205939
Source: Rummagene, which extracts columns of genes from supplementary tables. Genes are given as human symbols even where the study used another organism, and not in the table's order.

Column: 41698_2022_284_MOESM1_ESM.docx-1-Hereditary_Cancer_Genes
Caption: of 2536 primary and 899 metastatic prostatic adenocarcinomas from the International Cancer Genome Consortium (ICGC)**1**  Supplementary Tables and Figures
Genes (18): ATM ATR BRCA1 BRIP1 CHEK2 EPCAM FANCA GEN1 HOXB13 MLH1 MSH2 MSH6 NBN PALB2 PMS2 RAD51C RAD51D TP53

Column: 41698_2022_284_MOESM1_ESM.docx-1-BRCA2_Interactor_Genes
Caption: of 2536 primary and 899 metastatic prostatic adenocarcinomas from the International Cancer Genome Consortium (ICGC)**1**  Supplementary Tables and Figures
Genes (19): ABRAXAS1 BABAM1 BABAM2 BACH1 BARD1 BCCIP BRCC3 EMSY MRE11 POU5F1B RAD50 RAD51 RAD51AP1 RAD51B RASSF1 RBBP8 TOPBP1 UIMC1 ZNF350

Column: 41698_2022_284_MOESM1_ESM.docx-1-Commonly_Altered_Prostate_Cancer_Genes
Caption: of 2536 primary and 899 metastatic prostatic adenocarcinomas from the International Cancer Genome Consortium (ICGC)**1**  Supplementary Tables and Figures
Genes (28): APC AR BRAF CDK12 CDKN1B CHD1 CTNNB1 ERF ERG ETV1 ETV4 FOXA1 IDH1 KMT2C KMT2D MED12 MYC NCOR1 NCOR2 PIK3CA PRKDC PTEN RB1 RNF43 SPOP TMPRSS2 ZFHX3 ZMYM3

Column: 41698_2022_284_MOESM1_ESM.docx-2-Additional_Top_Genes_Primary_SNV
Caption: of 2536 primary and 899 metastatic prostatic adenocarcinomas from the International Cancer Genome Consortium (ICGC)**1**  Supplementary Tables and Figures
Genes (9): CACNA1E CSMD1 CSMD3 FAT3 KDM6A LRP1B SPEN SPTA1 SYNE1

Column: 41698_2022_284_MOESM1_ESM.docx-2-Additional_Top_Genes_Metastatic_SNV
Caption: of 2536 primary and 899 metastatic prostatic adenocarcinomas from the International Cancer Genome Consortium (ICGC)**1**  Supplementary Tables and Figures
Genes (6): ASXL1 GRIN2A JAK1 KDM6A MGA SPEN

Column: 41698_2022_284_MOESM1_ESM.docx-2-Additional_Top_Genes_Primary_CNA
Caption: of 2536 primary and 899 metastatic prostatic adenocarcinomas from the International Cancer Genome Consortium (ICGC)**1**  Supplementary Tables and Figures
Genes (18): AK9 CCN6 CNBD1 CPQ CSMD3 DCAF13 FOXO3 KCNB2 KLLN MAP3K7 NEK3 NSMCE2 RAD54B RSPO2 RUNX1T1 SNX31 TPD52 UBR5

Column: 41698_2022_284_MOESM1_ESM.docx-2-Additional_Top_Genes_Metastatic_CNA
Caption: of 2536 primary and 899 metastatic prostatic adenocarcinomas from the International Cancer Genome Consortium (ICGC)**1**  Supplementary Tables and Figures
Genes (12): AGO2 AMER1 CYSLTR2 DUSP4 ELOC FGFR1 LYN NSD3 PRDM14 PREX2 RAD21 RECQL4

Column: 41698_2022_284_MOESM1_ESM.docx-4-Gene; 41698_2022_284_MOESM1_ESM.docx-5-Gene
Caption: of 2536 primary and 899 metastatic prostatic adenocarcinomas from the International Cancer Genome Consortium (ICGC)**1**  Supplementary Tables and Figures
Genes (74): ABRAXAS1 APC AR ATM ATR BABAM1 BABAM2 BACH1 BARD1 BCCIP BRAF BRCA1 BRCC3 BRIP1 CACNA1E CDK12 CDKN1B CHD1 CHEK2 CSMD1 CSMD3 CTNNB1 EMSY EPCAM ERF ERG ETV1 ETV4 FANCA FAT3 FOXA1 GEN1 HOXB13 IDH1 KDM6A KMT2C KMT2D LRP1B MED12 MLH1 MRE11 MSH2 MSH6 MYC NBN NCOR1 NCOR2 PALB2 PIK3CA PMS2 POU5F1B PRKDC PTEN RAD50 RAD51 RAD51AP1 RAD51B RAD51C RAD51D RASSF1 RB1 RBBP8 RNF43 SPEN SPOP SPTA1 SYNE1 TMPRSS2 TOPBP1 TP53 UIMC1 ZFHX3 ZMYM3 ZNF350

Column: 41698_2022_284_MOESM1_ESM.docx-7-Gene; 41698_2022_284_MOESM1_ESM.docx-8-Gene
Caption: of 2536 primary and 899 metastatic prostatic adenocarcinomas from the International Cancer Genome Consortium (ICGC)**1**  Supplementary Tables and Figures
Genes (51): APC AR ASXL1 ATM ATR BARD1 BRAF BRCA1 BRIP1 CDK12 CDKN1B CHEK2 CTNNB1 EPCAM ERF ERG ETV1 FANCA FOXA1 GRIN2A HOXB13 IDH1 JAK1 KDM6A KMT2C KMT2D MED12 MGA MLH1 MRE11 MSH2 MSH6 MYC NBN NCOR1 PALB2 PIK3CA PMS2 PTEN RAD50 RAD51 RAD51B RAD51C RAD51D RB1 RNF43 SPEN SPOP TMPRSS2 TP53 ZFHX3

Column: 41698_2022_284_MOESM1_ESM.docx-9-Gene
Caption: of 2536 primary and 899 metastatic prostatic adenocarcinomas from the International Cancer Genome Consortium (ICGC)**1**  Supplementary Tables and Figures
Genes (44): APC AR ATM ATR BARD1 BRAF BRCA1 BRIP1 CDK12 CDKN1B CHEK2 CTNNB1 EPCAM ERG ETV1 FANCA FOXA1 HOXB13 IDH1 KMT2C KMT2D MED12 MLH1 MRE11 MSH2 MSH6 MYC NBN NCOR1 PALB2 PIK3CA PMS2 PTEN RAD50 RAD51 RAD51B RAD51C RAD51D RB1 RNF43 SPOP TMPRSS2 TP53 ZFHX3

Column: 41698_2022_284_MOESM1_ESM.docx-11-Gene; 41698_2022_284_MOESM1_ESM.docx-12-Gene; 41698_2022_284_MOESM1_ESM.docx-13-Gene; 41698_2022_284_MOESM1_ESM.docx-14-Gene
Caption: of 2536 primary and 899 metastatic prostatic adenocarcinomas from the International Cancer Genome Consortium (ICGC)**1**  Supplementary Tables and Figures
Genes (74): AK9 APC AR ATM ATR BABAM2 BACH1 BARD1 BCCIP BRAF BRCA1 BRIP1 CCN6 CDK12 CDKN1B CHD1 CHEK2 CNBD1 CPQ CSMD3 CTNNB1 DCAF13 EPCAM ERF ERG ETV1 ETV4 FANCA FOXA1 FOXO3 GEN1 HOXB13 IDH1 KCNB2 KLLN KMT2C KMT2D MAP3K7 MED12 MLH1 MRE11 MSH2 MSH6 MYC NBN NCOR1 NCOR2 NEK3 NSMCE2 PALB2 PIK3CA PMS2 PTEN RAD50 RAD51 RAD51AP1 RAD51B RAD51C RAD51D RAD54B RB1 RNF43 RSPO2 RUNX1T1 SNX31 SPOP TMPRSS2 TOPBP1 TP53 TPD52 UBR5 ZFHX3 ZMYM3 ZNF350

Column: 41698_2022_284_MOESM1_ESM.docx-15-Gene; 41698_2022_284_MOESM1_ESM.docx-16-Gene; 41698_2022_284_MOESM1_ESM.docx-17-Gene; 41698_2022_284_MOESM1_ESM.docx-18-Gene
Caption: of 2536 primary and 899 metastatic prostatic adenocarcinomas from the International Cancer Genome Consortium (ICGC)**1**  Supplementary Tables and Figures
Genes (57): AGO2 AMER1 APC AR ATM ATR BARD1 BRAF BRCA1 BRIP1 CDK12 CDKN1B CHEK2 CTNNB1 CYSLTR2 DUSP4 ELOC EPCAM ERF ERG ETV1 FANCA FGFR1 FOXA1 HOXB13 IDH1 KMT2C KMT2D LYN MED12 MLH1 MRE11 MSH2 MSH6 MYC NBN NCOR1 NSD3 PALB2 PIK3CA PMS2 PRDM14 PREX2 PTEN RAD21 RAD50 RAD51 RAD51B RAD51C RAD51D RB1 RECQL4 RNF43 SPOP TMPRSS2 TP53 ZFHX3

Column: 41698_2022_284_MOESM1_ESM.docx-19-Gene; 41698_2022_284_MOESM1_ESM.docx-20-Gene
Caption: of 2536 primary and 899 metastatic prostatic adenocarcinomas from the International Cancer Genome Consortium (ICGC)**1**  Supplementary Tables and Figures
Genes (24): APC AR ATM ATR BRAF CDKN1B EPCAM ERG ETV1 FANCA FOXA1 MRE11 MSH2 MSH6 MYC NBN PIK3CA PMS2 PTEN RAD50 RB1 RNF43 TMPRSS2 TP53
